Gene lists read by software from the paper's tables and supplementary files (Rummagene). Names were converted to human gene symbols, whatever the organism studied; row order is not kept.

Genes (25): ABO, ADAMTS7, ANKS1A, CELSR2, CNNM2, COL4A1, CXCL12, HHIPL1, HNF1A, KCNE2, LPA, MIA3, MRAS, PCSK9, PHACTR1, PLPP3, RASD1, SH2B3, SMARCA4, SMG6, TCF21, UBE2Z, WDR12, ZC3HC1, ZPR1
Column: AMS-20-5-192147.nxml-Table_II-Gene

Paper: PMC11623186
